Gene lists read by software from the paper's tables and supplementary files (Rummagene). Names were converted to human gene symbols, whatever the organism studied; row order is not kept.

Genes (669): AACS ABCA13 ABCC2 ABCC3 ABCC8 ABHD12 ABLIM2 ABTB2 ABTB3 ACACB ACSL1 ACSL3 ACSS2 ACTB ACTN1 ADAM15 ADAMTS7 ADD1 ADGRG2 ADGRG6 AHCYL2 AHNAK AHNAK2 AHR AKAP12 AKAP13 AKR1B10 ALDH2 AMOTL1 AMOTL2 ANGPTL4 ANXA2 ANXA4 AP2B1 APBB2 AQP3 ARFGAP3 ARHGAP17 ARHGAP18 ARHGAP19 ARHGAP24 ARHGAP26 ARHGEF26 ARID3A ARL4C ARRDC1 ARRDC2 ASIC2 ASPH ATE1 ATN1 ATOH8 ATP10A ATP13A3 ATP1A1 ATP6V0A1 ATP6V1E1 ATXN7 AUTS2 AVPI1 BACH1 BAG2 BANK1 BASP1 BAZ2B BCAR3 BCAS1 BCAS4 BCL6 BCL9L BEND7 BFAR BIRC3 BLVRA BOD1L1 BPTF BRD8 C1orf21 C3 C5 C6orf132 C9orf85 CABLES1 CACNG8 CALD1 CALM1 CALM2 CAP2 CARS1 CAST CAVIN2 CCDC12 CCDC80 CCN2 CD109 CD151 CD38 CDC42EP3 CDC42SE2 CDH16 CDH17 CDH2 CDH4 CDHR3 CDK5RAP3 CEBPB CEBPD CENPI CERS6 CES2 CFAP206 CFH CHKA CHST11 CIAO2B CIDEC CKB CLDN1 CLIP1 CLIP2 CLMN CLSTN3 CLTCL1 CNTN1 COL4A3 COL4A4 COL4A5 COL4A6 COL5A2 CORO1C CPT1A CRIM1 CRTAP CSGALNACT1 CTNNA3 CXCL5 CYP24A1 CYP4F12 CYTH3 DAPK1 DCBLD2 DCUN1D3 DDIT4 DECR1 DENND4A DGKG DIPK1A DKK1 DNAAF9 DNAJB1 DNAJB14 DNAJB4 DNAJC1 DNAJC9 DOCK10 DOCK5 DSG2 DSP DUSP1 DUSP4 DYNC2I1 DYRK2 EBF1 ECT2 EDEM2 EDN1 EEPD1 EHBP1 EHD2 EID3 ELF1 ELF3 ELL2 ELMO1 ELOC ELOVL5 EMC7 EML4 EMP1 EMP2 ENC1 ENTPD2 ENTPD6 EPAS1 EPB41L4B EPHX1 EPN2 EPS8 ERGIC1 ERMAP ERRFI1 ESYT2 EVL F2RL1 FAM107B FAM135A FAM199X FBLN1 FHL2 FILIP1 FKBP5 FLVCR2 FMNL2 FNBP1L FOS FOSL1 FOSL2 FOXN2 FOXO3 FRMD3 FSTL3 FTL GABRB3 GADD45A GADD45B GARNL3 GCLC GCLM GINM1 GLCE GLIS2 GLIS3 GLS GPATCH8 GPRC5A GRAMD1B GREB1L GRK5 GSK3B GSTM5 GTF2F1 GTF2IRD1 H2AC6 H3-3B HAVCR1 HDAC4 HECTD4 HERC4 HIPK2 HIVEP1 HIVEP3 HK1 HMOX1 HNF4G HNRNPDL HNRNPH1 HOGA1 HOXB3 HPCAL1 HPGD HRH1 HSPG2 HYCC1 ICE2 ID1 IER2 IER3 IER5L IFFO2 IFNGR1 IFT43 IFT81 IGF1R IGF2BP1 IGFBP2 IGFBP4 IGSF1 IGSF11 IL6R ILRUN IMMP2L INHBB INPP1 INTS6 IPMK IQGAP1 IQGAP2 IRS2 ITGA10 ITGA3 ITGAV ITGB4 ITGB5 ITPK1 ITPR3 JADE1 KAZN KCNK1 KCNMA1 KCTD9 KDM2B KIAA0232 KIAA0319 KIAA1217 KIFBP KIFC3 KIRREL1 KLF10 KLHDC4 KLHL29 KLHL4 KRT18 KRT7 KRT8 KRT81 KRT86 KTN1 KYNU LAMA1 LAMA3 LAMA5 LAMB1 LAMB2 LARGE1 LARP1B LDHA LDHB LDLRAD3 LIMCH1 LITAF LLGL2 LMCD1 LONP2 LOXL2 LPAR1 LPCAT3 LPGAT1 LPIN1 LPP LRCH2 LRP1 LRP1B LRRC8A LSAMP LSG1 LTBP1 LURAP1L MAFG MAFK MAGI3 MAML3 MAMLD1 MAP3K9 MATN3 MBNL2 MBOAT2 MCL1 MCU METAP2 MFSD2B MIDN MOK MORC4 MRPS26 MSI2 MT2A MTAP MTCL1 MTCL3 MTSS1 MTSS2 MYADM MYEOV MYO10 MYO1B MYO9A MYOF NALF1 NAV3 NBEA NBL1 NBPF10 NBPF3 NCOA7 NCOR2 NEBL NEDD4 NEDD4L NEIL3 NEURL1B NFE2L2 NHS NNMT NOSTRIN NOTCH2 NOTCH3 NOVA1 NR5A2 NRCAM NRG1 NRIP1 NT5C2 NT5DC3 NTN4 NUAK1 NUAK2 NUMB NUP210 OGG1 OPA3 OSBPL7 OTULINL P3H2 PACSIN2 PAK2 PAPPA PAPSS1 PAPSS2 PBX4 PCNX2 PCSK6 PDE10A PDE1C PDE4B PDE7A PDE7B PDLIM1 PEAK1 PER1 PHEX PHF19 PHF20 PHF21A PHLDA1 PHLPP1 PHTF1 PIAS1 PID1 PIK3C2A PIK3C2B PIK3CB PIM3 PIR PITPNC1 PITPNM2 PKD2 PKN1 PLCB1 PLCB4 PLCH1 PLCXD3 PLD1 PLEKHA7 PLEKHH2 PLK5 PLPP1 PLXNA2 PMEPA1 PNKD POF1B PON1 PON2 POU2F1 POU5F1 PPA1 PPARGC1B PPFIBP1 PPL PPP1CB PPP1R12B PRKAR1B PRKCA PRKCD PRORP PRR4 PSMA6 PSMG4 PTGS2 PTPN12 PTPRJ PTPRT PXN PYGB RAB11FIP1 RAB12 RAB40B RAC1 RAP1GAP2 RASA2 RASGEF1A RBFOX3 RBM41 RBPMS RCOR1 RDX REEP3 RELB RERE RETSAT REV3L RGS12 RHOBTB2 RHOQ RIMKLB RIN2 RIOK3 RND3 RNF213 RNF24 ROR1 RPS6KA3 RRBP1 RREB1 RRM2 S100A10 S100P SANBR SAPCD2 SCD5 SCNN1A SDK1 SEC14L2 SELENBP1 SELENOS SEPTIN7 SERP1 SERPINE1 SETD4 SGK1 SGMS2 SH3D19 SH3KBP1 SH3RF1 SIK1 SIRT1 SIRT2 SIRT7 SKIL SLC12A2 SLC16A1 SLC22A5 SLC25A16 SLC26A2 SLC27A2 SLC2A3 SLC35F3 SLC38A6 SLC41A2 SLC45A4 SLC7A11 SLC7A7 SLIT3 SMAD6 SMAGP SMARCAL1 SMIM14 SMOX SNAP25 SOX13 SOX4 SPACA6 SPATA13 SPECC1 SPRED1 SPTAN1 SQSTM1 SRGAP1 SRGAP2 SRGAP3 SRGN SRPK2 SRPRB ST3GAL1 ST6GAL2 ST6GALNAC3 ST8SIA4 STAC STARD13 STIM1 STK10 STK38 STOM STT3A STXBP5 SYBU SYCP2L SYNE2 SYT1 TACC1 TACC2 TANC2 TBC1D12 TBC1D2 TBC1D22A TBC1D2B TBC1D4 TBL1XR1 TBX3 TCEAL4 TCF4 TCF7L1 TCF7L2 TDRP TENT2 TFEB TGFBR1 TGM2 THBD THBS1 THRAP3 THRB TIPARP TJP3 TMED3 TMEM120B TMEM135 TMEM156 TMEM43 TMEM51 TMEM63C TMSB10 TMUB2 TNFAIP8 TNS3 TNS4 TOP1 TOP6BL TP53I3 TP63 TPM1 TPM4 TPST1 TRAF3 TRAM2 TRERF1 TRIM14 TRIM16 TRIML2 TRIQK TRNP1 TSC22D1 TSC22D3 TTC39C TTC7A TUBA1A TUT4 UBE2E2 UNC13D UQCC1 UQCC6 USP3 USP4 VAV3 VCL VGLL3 VGLL4 VMP1 VSTM2L WWC1 XRCC4 YWHAQ ZBTB20 ZBTB7B ZC3H12A ZC3H12C ZEB1 ZFAND5 ZFHX3 ZFP36 ZFP36L1 ZFP36L2 ZMAT4 ZNF133 ZNF335 ZNF579 ZNF611 ZNF678 ZRANB3 ZSWIM6
Column: 13059_2023_2989_MOESM3_ESM.xlsx-CMOT_versus_MOFA_inferred_gene-Unnamed_1
Caption: Moreover, CMOT shows a high gene-wise Pearson correlation outperforming Seurat for 6**3**  Additional file 3. CMOT versus MOFA + inferred genes in DEX-treated A549 lung cancer cells [2]

Genes (606): ACACA ACTG1 ADAMTSL1 ADGRB3 ADNP AFDN AFF2 AFF4 AGAP1 AGPAT4 AKT3 ANK3 ANKRD11 ANKRD12 ANKRD17 ANKRD28 ANKS1B APC ARB2A ARHGAP21 ARHGAP32 ARHGEF12 ARID1B ARL6IP1 ARMH4 ARPP21 ASAP1 ASH1L ASTN2 ASXL3 ATF7IP ATP8A2 ATRNL1 ATRX ATXN1 AUTS2 BCAS3 BCL11A BCL11B BICD1 BLTP1 BMPR1A BPTF BTBD9 BTG1 C8orf34 CACNA1C CACNA1E CADM1 CADM2 CADPS CAMK1D CASK CBFA2T2 CBLB CCBE1 CCND2 CCNH CCSER1 CCSER2 CDH12 CDH13 CDH4 CDK13 CDK14 CDK19 CDKAL1 CELF2 CENPF CEP85L CFL1 CHD2 CHD6 CHL1 CHSY3 CLASP1 CLASP2 CLU CNOT2 CNTN1 CNTN4 CNTNAP2 CNTNAP4 CNTNAP5 COP1 CORO1C CPE CPSF6 CRACD CREB5 CRMP1 CRYAB CSMD1 CSMD2 CSMD3 CSNK1A1 CSRNP3 CTNNA2 CTNND2 CTTNBP2 CUX1 DAAM1 DAB1 DACH1 DAPK1 DCC DCLK1 DCLK2 DDX17 DENND1A DGKI DIP2B DIP2C DLG1 DLG2 DLGAP2 DNAAF9 DNM3 DOCK4 DOK6 DPP6 DPY19L1 DPYD DPYSL3 DPYSL5 DTNB DYNC1I1 DYNC1I2 DYRK1A EEF1A1 EGR1 EHBP1 EIF4G3 ELF2 ELMO1 ELOVL5 EML1 ENAH ENC1 ENOX1 EPC1 EPHA3 EPHA5 EPHA6 EPN2 ERBB4 ERBIN ERC2 EVL EXOC4 EXOC6B EXT1 EZH2 FABP7 FAF1 FAM135B FAM168A FARP1 FAT3 FAU FBXL17 FBXL20 FBXO11 FCHSD2 FGF12 FGF13 FGFR2 FHOD3 FLRT2 FMNL2 FNBP1 FOCAD FOS FOXJ3 FOXN3 FOXP2 FRMD4A FRMD4B FRMPD4 FRYL FSTL5 FTO FUT8 FUT9 FYN GABRB3 GAPDH GATAD2B GDAP1 GLCCI1 GLG1 GLI3 GLRA2 GNAQ GNAS GNB1 GNG2 GPC5 GPC6 GPHN GPM6A GPM6B GRAMD1B GRIA1 GRIA2 GRIA3 GRIK2 GRIN2B GRIP1 GRM7 GSK3B GTF2I GUCY1A2 H3-3B HECTD4 HECW1 HERC1 HES1 HMGB1 HMGCS1 HNRNPA2B1 HNRNPH1 HNRNPU HS6ST3 HSP90AA1 HSPA1A HSPA1B HSPA8 HSPD1 HSPH1 HYCC1 IGF1R IGF2BP3 IL1RAPL1 IL7 ITGB8 JARID2 JAZF1 JUN KAZN KCNH8 KCNIP4 KCNQ3 KCNQ5 KCNT2 KCTD16 KDM2A KHDRBS1 KHDRBS2 KIAA1958 KIF2A KIF5C KLF12 KLF7 KLHL24 KMT2C KMT2E LCOR LCORL LDLRAD4 LHFPL3 LIMCH1 LINGO2 LMO3 LRFN5 LRP8 LRRC7 LUC7L3 LUZP2 MACO1 MACROD2 MAGI2 MAGI3 MAML2 MAML3 MAP2 MAP3K13 MAP4K3 MAP4K4 MAP4K5 MAPK8 MAPRE2 MAPT MARK1 MARK3 MBD5 MBOAT2 MCTP1 MED12L MED13L MEF2A MEF2C MEGF9 MEIS2 MGAT4C MIB1 MKLN1 MLLT3 MMP16 MN1 MON2 MPPED1 MSI2 MSRA MT-ATP6 MT-ATP8 MT-CO1 MT-CO2 MT-CO3 MT-CYB MT-ND1 MT-ND2 MT-ND3 MT-ND4 MT-ND5 MTSS1 MYCBP2 MYH10 MYO16 MYO9A MYT1L N4BP2L2 NAALADL2 NALF1 NAP1L1 NAV1 NAV3 NBEA NCAM1 NCAM2 NCKAP5 NCOA1 NDFIP1 NEGR1 NEO1 NEUROD2 NFIA NFIB NHSL1 NIPBL NKAIN3 NKTR NLGN1 NLGN4X NOL4 NPAS3 NRCAM NRG3 NRXN1 NRXN3 NTM NTRK3 OGA PABPC1 PACS1 PAK3 PARD3 PARD3B PBRM1 PBX3 PCDH7 PCLO PCNX1 PDE10A PDE4B PDE4D PDS5A PDS5B PDZRN3 PGAP1 PHACTR1 PHKB PHLPP1 PIAS1 PIBF1 PID1 PITPNC1 PKD2 PLCB1 PLCB4 PLCL1 PLXNA2 PLXNA4 POGZ POU2F1 POU3F2 POU3F3 PPFIA2 PPP1R12A PPP1R12B PPP1R9A PPP2R2B PPP2R3A PPP2R5E PPP3CA PRKACB PRKG1 PRRC2B PRSS12 PTBP2 PTK2 PTMA PTPRD PTPRG PTPRM PTPRN2 PTPRS PTPRZ1 PUM2 QTMAN R3HDM1 RAB2A RABGAP1L RALGAPA2 RALYL RBM26 RBM39 RBMS3 RBMX RBPJ RC3H1 RDX RERE RIMS1 RIMS2 RIPOR2 RNF130 RNF150 ROCK2 RPL18 RPL19 RPL21 RPL27A RPL28 RPL3 RPL31 RPL34 RPL35A RPL36 RPL36A RPL38 RPL39 RPL41 RPL5 RPL7 RPL9 RPS11 RPS12 RPS13 RPS14 RPS17 RPS2 RPS20 RPS23 RPS24 RPS25 RPS26 RPS27 RPS28 RPS29 RPS3 RPS3A RPS5 RPS6KA5 RPS7 RPS9 RPSA RSF1 RTN1 RTN3 RTN4 RUFY3 RUNX1T1 SATB2 SCAPER SCLT1 SCMH1 SCN3A SDK1 SEL1L3 SEMA3A SEMA6D SETBP1 SFPQ SHISA9 SHROOM3 SHTN1 SIK3 SLA SLC1A2 SLC1A3 SLC22A23 SLC35F1 SLC44A5 SLC4A7 SLCO5A1 SMARCA2 SMARCC1 SMOC1 SMURF2 SNAP91 SNTG1 SORBS1 SORBS2 SORCS1 SOX11 SOX2 SOX4 SOX5 SPAG9 SPIDR SPOCK1 SPTBN1 SREBF2 SRGAP1 SSBP2 SSH2 STAU2 STMN1 STMN2 STRN3 STXBP5L SYN3 SYNE1 SYNE2 SYT1 TAFA1 TAFA2 TBC1D5 TBCK TBL1XR1 TCF12 TCF4 TEAD1 TENM2 TENM3 TFDP2 THSD7B TIAM2 TMCC1 TMEFF1 TMEFF2 TMEM131L TMEM132B TMEM132D TMEM178B TMSB10 TMSB4X TMTC2 TNC TNKS TNRC6A TNRC6B TNRC6C TOP1 TOP2A TOP2B TOX3 TPST1 TPT1 TRA2A TRIM2 TRIM9 TRIO TRPM3 TSPAN5 TTC17 TTC28 TTC3 TUT4 UBE2E2 UBE2E3 UBE2H UBR3 UBR5 UCHL1 UNC5D USP3 USP34 USP47 VIM VPS13B VTI1A WDPCP WSB1 XKR4 XKR6 XRCC5 XYLT1 YWHAE ZBTB18 ZC2HC1A ZCCHC7 ZEB1 ZEB2 ZFAND3 ZFHX4 ZFPM2 ZNF148 ZNF292 ZNF536 ZNF608 ZNF638 ZNF704 ZNF804A ZSWIM6
Column: 13059_2023_2989_MOESM2_ESM.xlsx-Top_100_highly_predictive_genes-Unnamed_1
Caption: predictive cells from each cell type within our inferred gene expression (see Additional File **2**)  Additional file 2. Top predictive genes by CMOT in human brain [1] and DEX-treated A549 lung cancer cells [2]

Genes (248): AADAC ABCC3 ACACA ACACB ACSL1 ACTN1 AK5 AKR1B10 AKR1C1 ALDH1L2 AMOTL2 ANKRD29 ARHGAP21 ARHGAP5 ARHGEF3 ARID2 ARK2N ARRDC3 ASAP1 ATP2B1 ATP6V1E1 ATP8B1 ATXN10 BACH1 BAIAP2L1 BAZ2B BCAR3 BICC1 BICD1 BICDL1 BLVRA BMAL2 CALM1 CAMK1D CAMK2D CAMKMT CCM2 CCNY CD109 CD38 CDH17 CDH4 CDK14 CFH CHKA CHN1 CIAO2B CIDEC CKB COTL1 CPEB4 CPNE8 CRTAP CSGALNACT1 CYRIB DDX52 DEPDC5 DGKH DGKI DKK1 DNAJB1 DNAJC9 DNM2 DSCAML1 DSG2 DUSP4 DYRK2 EMP1 EPB41L4A EPHX1 EPN2 ERN1 ETV4 ETV6 EXT1 FAM222B FAM228B FBLN1 FOXN2 FTL FZD8 GALM GALNT18 GALNTL5 GDF15 GPR39 GPRC5A GPRIN3 GTF2IRD1 GULP1 HEATR5A HECTD2 HIP1 HJURP HNF1B HOXB6 HPCAL1 HYCC1 ICE2 IGFBP1 IGFBP2 IGFBP4 INPP4A INVS ITFG1 ITGA10 JDP2 KAZN KCNT2 KIFC3 KLHL29 KLHL4 KRT18 KRT7 KRT8 KRT80 KRT81 LAMA3 LAMB1 LARGE1 LDHA LHFPL2 LIMCH1 LONRF2 LRP6 LRRD1 LRRK1 LURAP1L LYN MACF1 MAFG MAP3K14 MAP3K21 MAP7 MBP MDFIC MET MMP28 MSANTD3 MYO18A MYO1B MYO5C MYPN NBEAL2 NBL1 NCOR1 NEIL3 NFAT5 NFIA NHSL1 NLGN4Y NOSTRIN NRG1 NUAK2 NUP133 PACS1 PACSIN2 PAWR PBX1 PCDH9 PCLO PCOLCE2 PCSK6 PCSK7 PDLIM5 PHF21A PHF8 PIGG PIR PLPP3 PLS1 PPP1R12A PRAG1 PRKAR1B PRKAR2A PRKN PRORP PSMA6 PSMG4 PTGR1 PTPN11 PTPRM PTPRS RAB10 RAB12 RAI14 RALGPS2 RAP1GAP2 RASA2 RBM41 RGS17 RHOBTB3 RND3 RNF157 RNF220 RNPEP RP2 S100A10 S100P SCLY SDK1 SELENBP1 SGCD SH3D19 SIK1 SIM2 SLC22A23 SLC22A3 SLC4A7 SMAD3 SMARCAL1 SORCS1 SPAG9 SPATA13 SPC24 SPECC1 SPIDR SPRED1 SPTAN1 SPTSSA SRC SRGAP3 ST3GAL3 STK32B STRA6 SYNJ2 SYT17 TENT2 TGFB2 THRAP3 THSD4 TM4SF1 TMEM116 TMOD3 TNPO1 TNS3 TOP1 TUT4 USP25 UTRN VASP WDFY2 WWC2 ZBTB38 ZNF445 ZNF579 ZSWIM4 ZYG11B
Column: 13059_2023_2989_MOESM2_ESM.xlsx-Top_100_highly_predictive_gen-1-Unnamed_1

Paper: PMC10334579
